Paper: PMC7737719
Gene lists read by software from the paper's tables and supplementary files (Rummagene). Names were converted to human gene symbols, whatever the organism studied; row order is not kept.

Column: Table_4.DOCX-0-gene
Caption: Click here for additional data file
Genes (13): CGB5, LEP, GDF15, CD48, CCL2, CCL18, PI3, CRH, CGB8, LHB, LTB, CGA, CGB1

Column: Table_1.DOCX-0-gene
Caption: of 22 immune cell types in tissues. These immune cell types are presented in **Supplementary Table 1**  Thirty-six immune genes in our analysis overlapped with the original article according to the screening criteria of P < 0.05  Click here for additional data file
Genes (36): CD1D, CX3CR1, IL6ST, ITGAL, CXCL5, PI3, NTF3, BRAF, SPP1, LILRB3, HSPA6, LEFTY1, ADIPOR2, TYK2, IFI30, LMBR1, TNFSF13B, TNFRSF14, MET, IL10RA, ENG, HCK, GPR17, CD14, INSL3, LTB, ICAM2, GPER1, CCR7, CD4, GPI, BTK, CD19, CD72, PLAUR, CCR3
